Paper: PMC7571818
Gene lists read by software from the paper's tables and supplementary files (Rummagene). Names were converted to human gene symbols, whatever the organism studied; row order is not kept.

Column: CAM4-9-7672-s003.docx-0-Table_S1_Primer_sequences_used_to_amplify_target_genes_in_human_by_real-time_RT-PCR
Caption: Table S1  Click here for additional data file
Genes (9): GAPDH, BIRC5, BLNK, TSLP, MDK, ACO1, PLAAT4, S100B, S100P
